Paper: PMC13502321
Gene lists read by software from the paper's tables and supplementary files (Rummagene). Names were converted to human gene symbols, whatever the organism studied; row order is not kept.

Column: v1.xml-Table_4-Unnamed_0
Genes (5): C2 C3 CD1A CD4 SLC25A5
